Source: Rummagene, which extracts columns of genes from supplementary tables. Genes are given as human symbols even where the study used another organism, and not in the table's order.

Genes (20): CYP2C19, SLCO1B1, CYP2D6, CYP3A5, HTR2A, CYP3A4, MTHFR, VKORC1, F2, CYP2C9, TPMT, TYMS, SLC6A4, OPRM1, CYP4F2, F5, DPYD, UGT1A1, COMT, CYP2B6
Column: CAM4-15-e72355-s001.docx-3-Gene

Paper: PMC13643052
